Paper: PMC10888217
Source: Rummagene, which extracts columns of genes from supplementary tables. Genes are given as human symbols even where the study used another organism, and not in the table's order.

Column: diagnostics-14-00415.nxml-Table_2-Relative_Gene
Genes (5): HSPBP1 SUSD5 MICAL2 KCNN3 TEX14

Column: diagnostics-14-00415.nxml-Table_4-Gene
Genes (9): MAGEC2 MICAL2 TMEM86B KCNN3 LSM3 IQSEC1 NUP210 TEX14 PPP6R1

Column: diagnostics-14-00415.nxml-Table_5-Gene
Genes (5): NUP210 TNS3 LSM3 KCNN3 TMEM86B

Column: diagnostics-14-00415.nxml-Table_6-Gene
Genes (12): IQSEC1 HSPBP1 KCNN3 SUSD5 NUP210 FAM209B TMEM86B LSM3 C12orf75 TNS3 MICAL2 PPP6R1
